Paper: PMC5105158
Source: Rummagene, which extracts columns of genes from supplementary tables. Genes are given as human symbols even where the study used another organism, and not in the table's order.

Column: ncomms13272.nxml--Locus
Caption: by gCTG. Of the 126 alleles sequenced, we found that they all remained mutation-free (**Table 1**)  Effect of the Cas9 nickase targeted by gCTG at CAG/CTG sites in the genomeARATN1ATXN1DMPKPPP2R2BTBPTCF4
Genes (7): TBP TCF4 PPP2R2B AR DMPK ATN1 ATXN1
